Paper: PMC10883195
Source: Rummagene, which extracts columns of genes from supplementary tables. Genes are given as human symbols even where the study used another organism, and not in the table's order.

Column: WO-27-52385.nxml-Table_1-Analyzed_DNAsequence_variant
Genes (6): ASXL1, DNMT3A, RUNX1, SF3B1, SRSF2, TET2

Column: WO-27-52385.nxml-Table_5-Gene
Genes (5): ASXL1, DNMT3A, SRSF2, TET2, ZRSR2
